Paper: PMC9789686
Source: Rummagene, which extracts columns of genes from supplementary tables. Genes are given as human symbols even where the study used another organism, and not in the table's order.

Column: bcd-20-0183_supp1.xlsx-Down-Down_Regulated_Genes
Caption: Click here for additional data file
Genes (677): ACSM1, GRB10, TSEN15, CCN6, VLDLR, EDEM1, GMDS, P3H3, MASP2, AMT, P2RY4, KRT18, MAST1, GRPEL2, OR8S1, ANK2, FAM78A, RAB33A, INHBC, GDPD1, CTAGE1, EML6, MIF4GD, LONP1, ZNF575, NAALADL1, CXADR, DYNC1I1, PRSS27, PDE7B, KLHDC7B, SPATA7, CCDC71L, FUT1, DEPTOR, ELFN1, KCTD13, ATP1A2, XBP1, FXYD4, GNAO1, CDYL2, AP3M2, YEATS4, CCNB3, IDO2, FRAS1, SLC18B1, TBL1X, SLC60A1, C3orf18, TEX9, SPRY1, FFAR3, PTPN22, MLLT3, TIGIT, IRF2BPL, CBX4, BIRC7, HESX1, PRX, HRK, COL14A1, SELL, ARHGAP40, ZBED3, RUNX2, NFATC4, ZNF350, SLC7A1, RCAN1, SMIM24, FBXO40, TMCC3, BRME1, EXOSC8, KDM6B, IMPA2, SRD5A1, MAP2K6, ELL2, NELL1, KRT7, MASP1, TMEM156, BUD31, AIG1, CTNNA2, PLTP, CAMSAP3, LMO4, ENPP2, PLLP, ST6GAL2, ARGFX, PABPC1L, CDC42EP1, ABCD2, GPT2, IL23A, TIFA, ENO3, TMEM232, TNFRSF17, MNX1, SLC35E4, DDIT4, PRSS16, PCSK4, KLF9, EFEMP2, STX11, RFX3, INHBE, NLRP6, EIF1, FGR, ELAPOR2, ERC2, TNFSF8, VEGFA, MAP2K5, RASIP1, TCAF2, HSPB6, IFNB1, MR1, DRAM2, LPP, PAQR8, C5, SLC3A2, ARHGEF17, NEUROD2, TNC, MAP6, THEM5, PSAT1, PHGDH, RIDA, CALCRL, RASSF6, SLC43A1, ZNF563, FSHR, HAPSTR1, ATAD3C, CCPG1, COPZ2, KCNMB4, NFATC2, SMTNL1, HOXA4, AMACR, ADA2, MS4A13, ZNF275, LY75, SLAIN1, BICRAL, KATNAL2, TNNI3, RBP2, DCT, MPP1, BACH2, A2M, CBR4, ITGAE, TMEM88, SLC25A30, NOD2, RAD9B, RAB11FIP4, MIA2, TOX2, HEPHL1, PRSS8, FAM221B, SEC31B, CALCOCO2, CKB, RUMY1, PLEK, CLCA4, REEP6, ANKRD22, FAM107B, LPO, SPECC1, RPGR, SYNGR4, RIN1, CCNB1IP1, ADM2, GDAP1L1, HOXB9, TGFB3, BATF3, USHBP1, MTHFD1L, GPRC5C, ZNF391, GJB6, FAM53A, CNTN4, ALPK2, ABCA6, PSPH, EIF4EBP3, SIRT3, LOXL3, TMEM268, CCT6B, NCAM1, RAB39B, SNPH, TCEAL7, MMP14, TCEA1, KCNH8, SNTB1, RECK, CLTRN, LHFPL1, PTPRU, ANO8, TMEM245, SLC12A3, P2RX4, OSCAR, ZNF626, KLHL13, SOAT2, DDB2, CTPS2, PKN1, TBC1D16, STAMBPL1, CREB3L4, ZNF518B, AKNA, PIWIL2, TUBE1, ZNF516, P2RX1, FGF21, HMGN5, PMAIP1, ETV5, APLF, ZNF674, CXCL11, EVI2B, C1RL, XPOT, XKRX, JMY, ARNT2, PRTFDC1, ATF5, SYNE1, TSPAN18, HSPA13, OSBPL6, ISL2, SAMSN1, TMEM154, DNASE2, TRAF3IP2, VASH2, FZD2, MCC, ARHGAP26, CCM2L, MBNL2, TSC22D3, WDSUB1, LRRC28, BSPRY, LRP2, HSD17B6, TAGAP, BEX1, MISO1, JDP2, CTH, LOXL2, CTRB2, NOS1AP, GLI2, MEIS1, HEBP1, CCDC171, CCNG2, ULBP1, WNT5A, GCNA, MORN4, PLA2G2D, TDRD10, FAM227B, TCP11L2, C1orf115, KIZ, ABHD4, TNNI2, RRM2, CCDC149, CHAC1, GOT1, TFF1, FERMT2, BACE2, CD5, TRIM2, ZFP69B, NR1I2, GLYATL1, EPRS1, PCK2, FBXO27, RUFY4, CIMAP2, FCRLB, ACCSL, KIAA0040, LAT2, RUMY2, FAM187B, CARS1, ZNF253, ST8SIA4, TBX4, TOR4A, KLKB1, TNFRSF9, C1orf226, SPMIP4, EML5, BCAT1, MEF2B, MMP1, TARDBP, MYBPC1, SOCS7, ANGPTL6, INAVA, SLC67A1, PYCR1, EEF1A2, CDC25C, FAM117B, CFAP92, WNK4, RBPJL, NARS1, TNRC18, CBS, ASS1, ZNF772, SPMIP6, HCAR3, FLT1, MYH6, JCHAIN, SLC4A5, AICDA, SLC6A9, OPLAH, DPP4, KBTBD11, OR13J1, KLHL29, ZGRF1, C19orf38, MFAP5, RAB30, STEAP1, COXFA4L2, ACAP1, ZDHHC19, BEND6, ACTN2, TBX6, PMS2, ZNF25, APOBEC3F, GPR174, ZNF681, USP13, ANKRA2, GAL3ST4, GGPS1, IL2RA, PAK3, HAX1, GGTLC2, MYL2, RASGRP3, TARS1, FKBP10, SH2B3, APOBEC3H, NFASC, HLCS, ARHGAP23, GRM1, AARS1, ACTN3, ZNF345, ZCCHC8, PLEKHH3, LRP11, TMEM267, CHRNB4, RSPH3, CLGN, PDE4D, SLC8A3, NLGN2, COL21A1, TENT5C, FBXO4, ACSM3, USP2, RTN2, SEL1L, KLHL32, GPR19, NUDT8, FBP1, FYN, THAP10, CD48, SPNS3, PPM1M, DOK5, ALDH1L2, NOVA2, HTR3E, LDHC, MPP7, ASTL, KICS2, S100A4, RNF187, SYNPO2, TRIB3, PGPEP1, RANBP3L, REM1, ALDH2, ETHE1, ECI1, TRPV6, CSTA, SYTL1, ULK1, ZFP90, BEX2, TGM2, CDKN1A, CCL22, RNF157, DHRS2, RUMY4, DPYSL2, CGB1, KLHDC9, HCK, PDLIM3, UNC5B, ZBTB8A, MAEL, TAPT1, MARCKS, PIP5KL1, EIF4EBP1, COLEC11, NLRP11, NKX2-5, CCBE1, TSPO, KDM7A, PLOD2, PDIK1L, GRIN2B, GSE1, ESRP1, ZNF30, SLC30A3, C1R, CNOT12, FABP6, SLC7A7, TP53I11, WARS1, TRAF1, RLBP1, S100Z, KCNE5, MOCOS, ZXDB, GALNT3, ASNS, CD55, NFKB2, ROBO3, HINT2, RNF125, MTHFD2, CEBPB, ZNF501, BCL6B, WNT10A, ZNF43, NFE2L1, SESN2, SERPINA9, COL9A3, PELI3, JSRP1, ATP6V1E2, PAG1, FBXO43, TCTN1, TTC22, INPP5B, LRATD2, BEST1, AGA, KIF21B, SLC38A2, TBC1D8, CADPS, RGSL1, ITGAL, HASPIN, CERCAM, TM6SF1, SPTBN4, KDM4A, SLC30A4, CCDC110, CD3D, TNFAIP6, SH2D3C, DEPDC4, FZD7, THEM6, HDAC6, SH3BP2, IARS1, SAMD13, SHMT2, RGMB, UGT3A2, ODAD1, RDM1, ANKRD53, SYNGR3, SLC1A5, BORCS5, NLRP13, VSIG10L, DMC1, RASA4, TLCD4, COL4A2, TREML2, PRPH, SMOX, FBXO48, LARS1, ISG20, NTNG1, ATF3, TAC4, MATN4, CARD10, RHOD, RELB, SLC12A8, EIF2S2, TNFSF14, SPDYE3, TNIK, ODF1, NXPH4, SLC7A5, ERN1, ATP1A3, YARS1, TMEM40, CIMIP2B, TMEM109, BRSK1, GABRB2, FAAH2, RBM11, MND1, RTBDN, NT5M, IFRD1, BBC3, CALCB, DDIT3, RIMS3, PKNOX2, RGS3, NRN1L, CFAP58, IL15RA, HSPG2, ODAD4, IGIP, FXYD1, APOL6, LRRIQ4, TLR7, GPR63, CYP2R1, POC1B, LRP1, SKIDA1, SLC7A11, CEBPG, CPNE4, KCND1, PRKAG2, NFIL3, GATA3, RNF208, ADA, PDCD4, NKX3-2, FAM184A, PRDM12, NLRP4, PHYHD1, ATP23, MPP4, COLGALT2, ZC3H6, FAS, RHBDD1, CHMP4C, AFAP1L2, TFAP2A, EPX, C19orf18, ENAM, CHST7, ZNF536, TAS2R5, SORBS1, TSPYL6, SLC39A9, PLEKHA7, TSPAN33, DLG3, RCN1, SEMA4A, PAH, ALPK1, MZB1, SMIM45, TNNC1, RGS16, ONECUT1, ZFAND1, NHSL1, RGCC, CACNA2D4, C20orf203

Column: bcd-20-0183_supp1.xlsx-Up-Up_Regulated_Genes
Caption: Click here for additional data file
Genes (184): GPC5, MAP1A, POLR1G, CFP, HSPH1, CCNYL1, ZDHHC14, DEPP1, CLIP4, CXCR6, UBAP2L, SEL1L2, HTR2B, PRSS12, RSAD2, SSPN, SIGLEC15, RAG2, CACNA1B, ATP6V0D1, KCTD3, LAMTOR1, RBMS3, AMDHD2, SRRT, CEMP1, OCRL, SEMA4D, TULP3, DLX1, LRRC4, GLA, PDZD11, TREX1, LILRA6, ACP2, GDF11, ELAPOR1, TRIM17, CC2D1B, IL17RE, SLC2A6, DOLK, CDHR1, MSMO1, HSPA1B, DCHS1, NEK10, MAP1B, RHOBTB2, NTN3, MYOF, NRCAM, MTSS2, HTRA3, NRG3, CYFIP1, PRDM1, GPR17, SFXN2, IFI27, FLVCR2, FRMPD1, COL28A1, CNIH2, FKBP4, CALR, COL24A1, GCNT3, POLR2L, SPTLC3, P2RY1, TUBB4B, CFAP276, GPR39, ST8SIA5, CXCR3, NPB, CELF6, MYO7B, IFI30, COX7C, FBLN1, SIGLEC11, EFCAB14, ADARB1, GJC2, CLCF1, HMGCS1, CLTA, ARPC3, MAPKBP1, CDH23, SLC12A7, TBC1D9, NXPE2, FARP1, MYD88, CST3, MTSS1, TSACC, KCNJ2, GPR34, S1PR1, SH3RF1, HSPA5, PLD2, CARD6, POP1, NBPF10, CXXC5, EIF4E2, CRTC1, FTL, TCL1A, DNAJB1, NOL6, FAM124B, PSD3, NPTXR, MAN1C1, GRWD1, RENBP, ZBP1, MLC1, TMEM121B, FAM76A, IL34, CLTC, FAM180B, URB2, NCKAP1, ABLIM2, SMAD1, PRKX, F13A1, GPR183, IL20RB, GLMP, RABL6, ZNF565, FASN, MYBPC3, TMEM273, RBM12, ST3GAL5, LVRN, GPR156, MSTO1, LRRC18, PLAU, HAPLN4, PDE4B, PTGER2, DHCR24, SSUH2, GPATCH4, STUM, RRP9, ARPP21, PRDX1, TMED9, CST11, TAF7L, HSPA8, PRR19, EVA1B, ICOSLG, MTUS1, TUBA8, LRRD1, CISH, UPB1, MYL6, GGA2, ABHD11, MINAR1, CTSA, HS3ST3B1, CTTN, HMOX1, PLXNB1, PLEK2, TMPRSS2
